Paper: PMC12294859
Source: Rummagene, which extracts columns of genes from supplementary tables. Genes are given as human symbols even where the study used another organism, and not in the table's order.

Column: genes-16-00803.nxml-Table_1-Developmental_Competence_for_Gynogenesis
Genes (5): ATP5PF, F3, F5, F7, F8

Column: genes-16-00803.nxml-Table_2-Gene_Symbol
Genes (10): LRRC47, MYRIP, HESX1, TMEM97, OXSR1, CASP6, FSTL3, GATA2, REM2, PGAM5
